Paper: PMC8015196
Gene lists read by software from the paper's tables and supplementary files (Rummagene). Names were converted to human gene symbols, whatever the organism studied; row order is not kept.

Column: 12885_2021_8030_MOESM6_ESM.xlsx-Supplementary_Table_S1-Supplementary_table_1_Prognostic_value_of_43_EMRGs_in_TCGA_dataset
Caption: identified with the OS of patients with ESC in the TCGA dataset (Supplementary Table S**1**)  Additional file 6: Supplementary Table S1. Prognostic value of 43 EMRGs in TCGA dataset
Genes (44): SGSH, NUP155, PPP2R5D, MGST1, UGT2B15, GYG1, GOT2, AADAC, G6PD, GSTM2, TBXAS1, UGT2B28, ACADS, FUT4, GPC6, ALDH1A1, GYG2, MGST2, B3GALT6, HEMK2, POM121C, DSE, IDH3G, PDHA1, NUP107, UGT3A2, SLC25A13, POM121, PDK3, PPP2CB, OPLAH, ACY3, GSTM4, CYP2B6, NUP98, HAGH, GOT1, HAS2, ID1, PCK1, MAOA, NDC1, SUCLA2, EPHX1

Column: 12885_2021_Article_8030.nxml--Gene
Caption: of patients with ESC, univariate Cox proportional hazard regression was applied to analyze those **3**  Univariate Cox regression analysis result of 8 genes in TCGA training setUBE2ZAMTNAK1CDCA4TLE1FXNZBTB6APLN
Genes (8): FXN, APLN, AMTN, UBE2Z, TLE1, CDCA4, ZBTB6, AK1
